Paper: PMC7858604
Gene lists read by software from the paper's tables and supplementary files (Rummagene). Names were converted to human gene symbols, whatever the organism studied; row order is not kept.

Column: 41598_2021_82627_MOESM1_ESM.xlsx-Table_S1-Unnamed_1
Caption: as a result of vacation. We selected the top 30 genes (see Supplementary Table **S1**)  Supplementary Information 1
Genes (27): TWSG1, EVL, MTA1, SCHIP1, S100A6, MRPL57, ALDH8A1, MTMR2, UBE3D, MEPCE, SLC6A15, AGL, DLD, YIPF2, TRIL, ABCA5, AHRR, KANSL1, SMCO4, GRIN2C, CHRM4, PCDH15, TNK2, ADAD1, OSR2, GRIN2D, DOLK

Column: 41598_2021_82627_MOESM1_ESM.xlsx-Table_S4-Unnamed_1; 41598_2021_82627_MOESM1_ESM.xlsx-Table_S5-Unnamed_1; 41598_2021_82627_MOESM1_ESM.xlsx-Table_S6-Unnamed_1; 41598_2021_Article_82627.nxml--Gene
Caption: as a result of vacation. We selected the top 30 genes (see Supplementary Table **S1**)  Supplementary Information 1
Genes (13): CAMK2G, DLG4, GRIN2A, CREB1, ACTN2, CAMK2A, GRIN2B, CAMK2B, GRIN2C, CAMK2D, AKAP9, CALM1, GRIN2D
